Paper: PMC8650046
Gene lists read by software from the paper's tables and supplementary files (Rummagene). Names were converted to human gene symbols, whatever the organism studied; row order is not kept.

Column: JCMM-25-11322-s002.xlsx-S_Table_1-Unnamed_1
Caption: the CircInteractome database, and specific primers were designed and used in real‐time PCR (Table **S1**)  Table S1‐S4  Click here for additional data file
Genes (6): EIF4E2, IGF1R, PGK1, VEGFA, HIF1A, PUM1

Column: JCMM-25-11322-s002.xlsx-S_Table_3-Unnamed_2
Caption: the CircInteractome database, and specific primers were designed and used in real‐time PCR (Table **S1**)  Table S1‐S4  Click here for additional data file
Genes (53): CREBBP, BCL2, FLT1, PIK3R1, CDKN1A, SLC2A1, IL6, IL6R, IGF1R, NOS3, IFNGR2, TLR4, MAPK1, CUL2, MKNK2, LDHA, MKNK1, VEGFA, PIK3CB, AKT3, PGK1, GAPDH, ALDOA, TFRC, PFKFB2, RELA, EP300, SERPINE1, EIF4E, EGFR, INSR, EIF4E2, NFKB1, PDK1, TIMP1, PRKCA, HIF1A, CDKN1B, PIK3R3, RPS6KB2, EGLN3, PFKFB3, ELOC, PLCG1, VHL, HK2, STAT3, IFNGR1, ANGPT2, AKT1, PFKFB4, HMOX1, PDHA1
